Gene lists read by software from the paper's tables and supplementary files (Rummagene). Names were converted to human gene symbols, whatever the organism studied; row order is not kept.

Genes (5): CD69, CD8A, CD4, ITGAE, CXCR6
Column: ijerph-18-11251.nxml--Marker_r
Caption: relationship between marker expression and disease duration, showing a clear relationship between these variables (**Table 3**)  Correlations (r, p < 0.05) between individual markers and the duration of psoriatic lesionsCD8CD4CD103CD49CD69CXCR6IL-17AIL-22

Genes (7): IL22, CXCR6, CD69, CD4, ITGAE, CD8A, IL17A
Column: ijerph-18-11251.nxml--Marker

Paper: PMC8582754
